Paper: PMC9640723 (part 1 of 9)
Gene lists read by software from the paper's tables and supplementary files (Rummagene). Names were converted to human gene symbols, whatever the organism studied; row order is not kept.

Column: 41467_2022_34523_MOESM14_ESM.xlsx-HR_genes-Genes_involved_in_homologous_recombination
Caption: and HR wild-type (HR-WT) groups, as previously described (Supplementary Fig. 6a and Supplementary Data **12**)  Dataset 12
Genes (44): POLD4, BRCA1, PALB2, FANCB, XRCC2, RAD52, GEN1, XRCC3, FANCF, RBBP8, TOP3B, FANCD2, RAD51, FANCI, ATM, NBN, TOP3A, RAD51C, BRCA2, BARD1, FANCL, RAD51D, FAAP24, RAD51B, MRE11, FANCA, BLM, MDC1, BRIP1, FANCM, CDK12, ATR, FANCC, RAD54B, FANCG, CHEK2, POLD2, LIG1, CHEK1, FANCE, RAD54L, FAAP20, POLD3, RAD50

Column: 41467_2022_34523_MOESM4_ESM.xlsx-Primary_Private_Targeted-Gene_refGene
Caption: suppressors to identify whether they were shared across primary and recurrent tumors (Supplementary Data **2**)  Dataset 2
Genes (170): CHEK2, WWOX, FLT3, AKT1, DLEC1, MSH6, APC, PI4KA, FANCM, FGFR1, POLE, BRIP1, MSH4, FGFR2, RFC1, MSH2, ELAC1, DICER1, RBBP8, CREBBP, CUL4A, OMG, CDH1, RAD51C, CHEK1, KLHDC3, POLD3, AQR, MSH3, PPP2R1A, NF1, SMARCB1, SMARCA4, NOTCH1, RIF1, XRCC1, XRCC3, FGFR3, PRKCI, JAK3, IGF1R, SETMAR, MAPK3, CRKL, MAP2K2, AKT3, RAD50, FRS2, HRAS, EGFR, POLR2A, RUNDC3B, BRAF, DDB1, TSC1, TGFBR2, FLT4, MAPK1, RAD51, KRAS, TERT, ERCC3, NCOR1, ERBB2, TBX3, MAP2K1, KMT2C, TSC2, CHD4, CSF1R, MPL, MYC, RAD54B, SMAD4, TOP2A, PARP1, RAD51D, PPIE, TP53BP1, RAF1, PIK3R1, NRAS, MLH1, XRCC2, RNF111, RAD54L, GNAQ, ARAF, KIT, TOP3A, RPA1, SMAD2, ESR1, DDR2, MTOR, GNA11, ERCC6, PTEN, LIG3, PEG3, PIK3CA, ATR, CCNE1, BRCA1, ERBB3, SMCHD1, SLX4, JARID2, MRE11, TRIP13, NOTCH2, PALB2, NEB, CTNNB1, POLD1, ERBB4, NBN, CUL4B, PPM1D, GATA3, ALK, RAB25, CBX2, FBXW7, DPH1, EPHA3, BLM, DAB2, SRC, BRCA2, PMS2, ABL1, CDKN1A, NOTCH3, NF2, TOP3B, FANCA, ARID1A, PDGFRA, AKT2, CDK12, MECOM, KDR, TP53, RB1, ABCB1, ATM, XRCC6, POLK, RSF1, RPS6KA2, SEM1, PAX8, BARD1, MDM2, ARL11, FGF1, MET, MAP3K4, ERCC2, GNAS, MAP3K1, CDK6, JAK1, TOP2B, EP300, LPAR6, JAK2, MUS81, ERCC4

Column: 41467_2022_34523_MOESM4_ESM.xlsx-Recurrence_Private_Targeted-Gene_refGene
Caption: suppressors to identify whether they were shared across primary and recurrent tumors (Supplementary Data **2**)  Dataset 2
Genes (177): STK11, DDR2, EPHA3, RIC8A, RAD51, PDGFRA, NCOR1, TOP3B, PARP2, SLX4, CRKL, TOP2A, CHD4, MYC, RAD23B, EP300, CBX2, GNAQ, ERCC3, BRIP1, MAP2K2, RUNDC3B, TP53, FANCM, SMAD4, ERBB3, MAP3K1, MSH3, PPM1D, FGFR3, SPSB3, TOP2B, NF1, SMCHD1, PRPF19, NF2, RSF1, SMARCB1, WWOX, MLH1, ARID1A, NEB, LIG3, NOTCH1, EGFR, ABCB1, SMARCA4, IGF1R, CCNE1, CUL4A, CDKN1A, APC, RB1, CCND2, AKT2, CDKN2B, DICER1, RPS6KA2, FGFR2, SPARC, PRKCI, BRCA2, TOP6BL, FLT4, ERBB4, MAP2K4, MAPK1, RAF1, PMS2, AQR, KLHDC3, TGFBR2, FGFR1, RNF111, TOP3A, RAD50, MSH6, TBX3, CDK12, RFC1, CUL4B, RAD54B, BARD1, TP53BP1, ARL11, ATR, MRE11, FLT3, BAP1, BRAF, ALK, PI4KA, JAK3, ABL1, KIT, POLE, DPH1, MAP3K4, CHEK2, PAX8, MDM2, MAP2K1, JAK2, KLC3, PARP1, ATM, GNA11, HRAS, CDK4, XRCC1, LPAR6, AKT3, AKT1, CDK6, RIF1, TERT, PEG3, CSF1R, POLR2A, ARAF, PTEN, KRAS, TRIP13, MTOR, ERBB2, MPL, POLD2, PPP2R1A, FBXW7, RAD51D, GNAS, ESR1, ZNF276, GATA3, PALB2, MSH2, TSC1, TSC2, RAD54L, OMG, NRAS, XRCC2, FANCA, PIK3R1, BLM, MUS81, KMT2C, ELAC1, RBBP8, ERCC2, POLD1, DDB1, NOTCH2, RAB25, ERCC6, SETMAR, MET, JARID2, POLD3, PIK3CA, XRCC3, BRCA1, SMAD2, SRC, MAPK3, GTF2H3, MSH4, PPIE, RPA1, KDR, ERCC4, JAK1, DLEC1, CREBBP, RAD52, CDH1, NOTCH3

Column: 41467_2022_34523_MOESM4_ESM.xlsx-Shared_WES-Gene_refGene
Caption: suppressors to identify whether they were shared across primary and recurrent tumors (Supplementary Data **2**)  Dataset 2
Genes (1434): TRIB1, CEMIP, IGSF10, DNAH1, KALRN, HERC5, MYO9A, AGXT, ZNF587, XPO1, MYO5C, ASAH2, COPS7B, NCOR2, PPP4R3B, ADGRE2, TWNK, TKTL2, LDLRAD3, HHIPL1, ANAPC16, SLITRK2, ADCY10, MYH9, BAAT, PSD4, FANCD2, NID1, FAM131A, FN3K, ATP10D, LEMD3, CRADD, LZTR1, LAX1, PGR, AGTR2, ZAR1L, NLRC5, DAB2IP, SUPT6H, OBSCN, SMCO3, USH1C, KCNH2, MACROH2A2, KRTAP10-2, MAP1B, PTGS1, NUP153, TINAG, NUFIP2, POMGNT1, AQP9, CDKL5, ZNF433, ANKRD33, DCHS1, PSMB2, NFS1, UNC13A, HMGB4, CEP290, THAP12, PLPPR3, JADE2, LRIT2, ANO1, MTCL1, OR10G4, LMOD1, TBC1D12, SCN10A, RIMKLB, PDHX, UGGT1, FAM117B, XPA, SLC25A51, LAMTOR5, CCS, DYNC2H1, PTPRN, PDE4DIP, ZNF516, BTN3A3, CHRNA4, SPDYE16, ALDOB, TM9SF2, SAMD3, SMC5, UBR4, NTN5, IGBP1, DCBLD2, ZC3H12B, GNL3L, THNSL1, ABCD1, GDNF, RYR2, CNTNAP1, FAM216A, CPQ, LIPF, BEST2, SMAP1, PIN1, MACF1, NPEPPS, GIPC2, RNF128, CTU2, TMPPE, ZNF574, GRHL3, ZSCAN1, ACAN, NPIPB11, CDH23, THAP8, PTPRF, CACNA1C, MAGED2, PRR23A, RBM47, PIGB, PSD, ANKAR, TARBP1, MYLK, RNF144B, ZACN, TF, FSTL3, MUC17, PTPRK, OR4A16, PTPN6, LMTK1, PRIMPOL, SZT2, PAX4, CLCN6, PAG1, HCK, ADAMTSL2, PCNX1, BAX, MAN2C1, NCBP1, PTGR3, EXOSC4, ZNF763, ATP13A4, WSCD2, CFAP74, STX1A, SDR42E1, ANKRD17, OR2T5, SSH1, TANGO2, NLRP1, ST8SIA2, MLLT6, ZNF804B, CDC42BPA, MAST4, NFIC, PKHD1L1, SYNPO2L, TGIF2LX, POLR3E, DNAH17, DDR2, PPP1R9A, CAMKK1, WAPL, BTN3A2, DLG2, NPC1, OR7D4, ERBIN, POU2F1, PTPRZ1, OR10J5, SPRY1, TSPAN8, OR13C5, CELSR3, C2CD2, STAB2, PSPC1, OTOGL, TET3, PPP1R15B, CPSF6, IRS1, CST7, MYL7, FBXL18, MCM2, CELSR2, JAK2, LNPEP, FCGR2A, TUT4, ADRB2, PWWP2A, VCX3B, SSTR4, SHROOM3, MS4A6A, ZFHX4, ADGRG2, EZHIP, MIS18BP1, NDST2, CCDC154, TLR9, SLC7A3, MASP2, TMEM14B, NR4A1, MROH6, CPT1A, SLC25A1, TIMP1, PLEKHG1, ADAM2, YWHAH, EMC2, STAT2, ITGA5, TMEM234, IRF8, DGLUCY, MGAT5B, CYP11A1, COL5A1, SDHAF2, ANKRD18B, DNAJB13, MELTF, CCDC136, BTBD16, ADGRV1, SLC27A4, POT1, CHTF18, ASH1L, NINL, NBPF15, RPUSD4, ZNF572, KCNT2, NBPF10, PSAPL1, FRMD8, TPP1, STRA8, CFAP92, C9, BCORL1, SCRT2, OR6K6, FLG, CC2D1A, FBLN1, MRTFA, CTRB2, VWA3A, IMPA2, NALCN, NSD2, CCDC27, SDC1, DND1, APEX1, ZNF185, MFSD2B, CLCN1, KCNA5, PDE8B, RASGRP3, ICAM1, NCAN, ETNK1, SLC13A2, USH1G, OR10K2, IBSP, ERCC6, RNF17, PIEZO2, INHBB, OR4C3, COL6A3, LARP4B, BNIP1, ARK2C, ADORA1, SHROOM4, NAV1, DBX1, HRG, MUC16, ALPG, SPOCD1, XKR6, NUB1, OR8K5, CDH4, PTEN, ANKRD35, PGBD1, OR2L13, DNAH8, IVL, GPS1, SLC7A7, CNTNAP2, VWA5B2, OR1C1, ZNF565, DNAJC22, SYT14, VASH2, ACHE, PARP15, OR5T3, FAM120C, C7orf33, RASSF4, FLNB, ITGA10, ZNF491, TUBGCP6, PIAS3, RNASEL, NTMT1, KCNJ16, CFAP54, PLEKHD1, GBP1, ODAD1, CFAP65, CDK13, TNF, BCLAF1, MAGEC3, SYT3, AR, ZFP1, CAPN15, BTBD7, OR5L2, ZBTB21, USP10, TENM2, MUC12, CCER1, SLC6A3, RAPGEF4, KRT39, TTN, FAM151A, PHF2, TSKS, MYBL1, RFPL1, NHS, FPR1, CFTR, SGSM1, TIPIN, MYO18B, KIF6, MUC4, JAG1, FKBP10, MKI67, DEGS2, CACHD1, S1PR1, TMED1, LRP5, OR10G9, COMMD7, ABCC12, RELN, ATP6V0A4, SNX9, ARRDC1, FAM217A, ATP9B, CFAP61, LRP4, JPH1, RFPL3, BCAS1, C19orf44, SUSD2, OSGEP, CFAP45, TPSAB1, B4GALT2, PRRT1, CHD6, OR2T34, IKBKE, RASEF, KCNA4, P2RX7, SLC9A1, DEDD2, INPP1, LDHAL6B, KLF6, GZF1, GORAB, CFAP410, ARHGEF1, NOTCH1, PDCD7, C9orf50, ANAPC1, AOC2, FOXD4L1, ARID3A, CD19, PTPN14, FKBP9, PCDHA11, SSTR1, BRD2, SNTG2, NBPF12, CCDC148, GNAT3, HTRA3, ZNF616, ZNF146, SEL1L2, EHD2, SRRT, ANKZF1, SULT1A2, DGKZ, CEP295NL, GRIN3A, CUBN, PRR12, TEX47, NYNRIN, TRMT61B, CD8B, ZNF273, GAPDHS, EPHA6, IRAG1, C2CD3, CRLF3, PEAK1, TMEM247, PCDH10, RBBP6, CORIN, GRIN2B, UPP1, LYN, COL18A1, IER3IP1, ECI1, ITGB6, GALNT13, HNRNPH1, KRI1, TACC2, HECTD3, ADM, TRIM64B, ARHGAP44, GNAS, FRK, ENPP6, ZBED5, CHMP4A, RGS22, SPAG17, NSMAF, GOLGA8J, UGT1A3, HOXB8, RANBP17, RNF39, DNTT, RHPN2, CMTR1, RNH1, NSUN3, TG, MUC5B, MSX1, SSRP1, RHOT2, DOCK11, ZC3H13, OR10X1, ROBO1, BUB1B, PKD1L1, BID, MEGF8, STRN3, VCAN, ZBTB7A, TOR3A, EIF2AK3, LILRA1, WDR35, PTPRB, LATS2, OTOP1, KIR3DL3, TNXB, PSTPIP1, DEPDC7, HLA-DRB1, KEL, TRIML1, CSPG4, CES1, AASDH, RNPEPL1, CLSTN3, EXTL3, PRSS1, VPS13A, KIAA0319, RTN4, OR10G8, BRIP1, GLP2R, PCDHGC3, SOX13, PLEKHA4, SGMS2, LAMB1, HECTD4, PEX11A, WTAP, SAMD7, RETNLB, MYO7A, OR10A3, TMEM40, COL7A1, BICD1, XCR1, SPINT1, EPHB6, ITGAE, TMEM128, AQP7, CARD11, FOLH1, MYH2, POLQ, TRIM27, AK9, TP53BP1, OR6V1, PNPLA7, TARDBP, IREB2, ANAPC11, H2BC17, PPL, FCSK, SIMC1, KSR2, USH2A, DDB2, ZNF438, PIK3R4, MBD5, PTPN1, TCEAL2, DYRK3, COPZ1, MAP7, MUC7, POTEI, PDE1B, TRABD, DMRTA2, ITGB4, GYPB, OR52N2, ZNF672, HRNR, NGF, APOLD1, CENPF, MAPKBP1, CFAP46, ELAPOR1, DNAAF5, ADAMTS2, L1CAM, NLRP2, DCN, RIC1, MYO9B, LINGO1, C6orf62, TONSL, CLPP, PAPPA, KRTAP9-9, MTHFR, ZFR2, NUBP2, CARD6, NUP50, APOB, LRP10, MAPK3, NDUFV2, NRAP, ASPM, EIF4G1, FBXO11, CCDC24, SLCO5A1, TUBB4B, CITED1, NEUROD6, IL17C, SCN8A, KCNH7, PRDM1, TYR, VCPIP1, ADAMTSL1, FN1, NIF3L1, FRG1, TENT4A, ACTL8, FER1L6, ZMPSTE24, LRTM3, SLC22A2, FHOD3, UBR5, TMEM200C, MUS81, EIF2D, USP2, GBP7, RNF213, ATP6AP2, SRF, ARID4B, RFPL2, LARP7, CGNL1, MLC1, STX11, NOTCH2, ERC2, TNKS2, PRRT2, PLAA, CRY2, CANX, RBM6, PML, DEF6, CCNA1, MUC20, BRSK1, DNAH2, OR5V1, KPNA4, SLC61A1, KIRREL3, CNTFR, ABCB4, C2CD4D, CIRBP, DCP1B, LAMA3, ABCA2, DYNLL1, UNC13C, CCAR1, USF2, ARSA, SPATA2L, MCM9, DHX8, NIPBL, RC3H1, DIAPH1, RBPJ, POU4F1, MIEN1, SEZ6L2, WHAMM, COL15A1, UGT2B11, S100A7, KIF26B, SULT1E1, MC5R, FAM111B, KDM3B, CDHR1, EPPK1, KMT2C, TUBB4A, TRIM32, FAM47C, CFAP47, NIT1, PPEF2, RAB11FIP3, CALR, CCDC166, LEPR, GREB1, PTCH1, PCDHB2, CPA3, ZNF799, FARS2, GRN, F5, RPTOR, DNAH6, TPST2, PIK3C2B, SCNN1D, ERVMER34-1, OVGP1, ESRRB, TMEM167B, MMP16, HBEGF, SLC35F2, SLC16A2, NPHP1, ZNF234, BCL2L14, PRX, GCNA, DDX11, DBR1, TMC7, NEFM, C1orf116, SLC5A10, ITPR1, ICA1L, HCFC2, GREB1L, KRTAP13-2, NLRP12, ALPI, ITIH5, ARID2, CDC37, KPNA7, MGLL, KDM3A, SLC9A5, USP17L17, PGAM4, WDR33, TMEM132D, HLA-DQA2, TMIGD1, ABCC8, SLC4A8, TRAPPC12, OR8H3, ZXDB, FOXJ2, SRCAP, MTR, TGM6, LRFN1, PDHA2, AXL, TARS3, PBXIP1, ANK3, IGLL1, NAMPT, NR5A1, ZNF512B, SLC10A3, SKIC2, HECTD2, NBPF14, PIP5K1A, RSPRY1, GPR32, ENTPD6, KREMEN1, TMPRSS3, ZC3H11D, ZNF493, CPN1, FHDC1, DOCK1, PCARE, OR4C12, WWC2, DACH2, PLEKHF1, RIMS1, IGSF22, PLIN4, AGRN, CERS3, TCEAL1, FZD1, PPP1CA, MYH10, SLC24A2, GRM8, CSMD3, MEFV, ABCA13, NWD2, CBLN4, LRGUK, HECW1, DGKB, PER3, UPP2, SPAG7, MDN1, SENP3, FBXO38, ATP1A2, PRKACG, PCNT, SMC1A, SH3RF3, MS4A14, ZNF280D, CNTN3, ZXDA, FIGN, CRB2, EMC3, STIP1, MYBPC1, TAS2R30, ZNF668, ZNF285, LILRB2, PLEC, TPTE2, NRK, TYW3, SGK1, MAN1B1, KDM6B, TLN1, OLFML2B, OR5M8, OPTC, ASB17, CTTNBP2, KRT77, RNF10, ZNF846, IFT56, TAB2, AKT1, SLC17A1, LBX1, ABI3BP, GOLGA6L2, WDFY4, PPP6C, MRPS5, TDRD15, MTCL3, FSCN3, AP1G2, MAP1S, DBNDD2, VWA3B, OR9G4, COL4A5, HPS3, CUL5, USP8, LRRCC1, PHKA2, BEND4, RBM48, PLXNA1, PLXNA4, SLC9C1, MYPOP, CHD3, COL1A1, ASPHD1, PABPC3, ANGEL1, PRCC, POR, TRIM62, PROZ, TSLIG3A, HLA-DRB5, POLR1A, USP47, DNMT3B, NFX1, IL15RA, PANK4, ADAM23, ZNG1A, JMJD1C, NMUR1, EDEM2, CFAP36, CASP14, NCOA3, ANXA11, C14orf39, ARHGEF16, CEPT1, ZFR, DEPDC5, PCDH19, RLN2, NEURL4, CDC27, FBRS, SKA3, MGAT3, FOXN1, CYP2W1, HNRNPU, BRD9, OR4C6, UBR3, ZBTB34, ILF3, NTNG2, PRNP, HECTD1, PHF1, SMO, NOD1, DOCK3, ADGRA3, CYP2A6, SPDYE6, PSG9, QRICH1, RTTN, HMCN1, PRAMEF1, TMEM38A, SLC23A2, EFR3A, SEC31A, CERKL, GOLGA8O, WDR75, CD1E, NKPD1, RNF146, MST1, SCUBE1, LRIG3, IL18R1, STK3, PKP1, GPR45, CASR, DISP2, PLCB1, TBCE, SLC23A1, TP53, PCDHGB4, GALNT10, GBE1, MSL2, SPDYE3, ACTN4, COL6A5, KANSL1, PKP3, PABPC4, AGXT2, HRH4, NOL11, CKB, TAX1BP1, PRMT5, CDH16, OR10J1, CAD, SPEF1, HEATR6, MS4A2, LRRC37B, TMEM106B, DYNAP, MAP1LC3B2, TKFC, SVIL, ZNF74, ADAM21, MYLK4, TACC3, THBS2, MYO3B, ATN1, NF1, EPB42, ZNF773, CDCA7, PRSS36, ZMAT1, ZNF705D, ZNF615, ZSWIM4, GNAT2, SMPD4, SLC35G6, SLC35G5, SCFD1, CDK15, ACSM2A, AHNAK2, ZSCAN29, TEKT4, CDHR5, SAXO5, SH2D3C, TPR, TMEM214, KRTAP5-5, HIP1, ZNF98, CDK5RAP2, ADGRB3, SIGLEC10, METTL3, FCGBP, CYLC2, SEC61A2, ZBTB11, CEP152, NUP98, LAMC3, KIF26A, KIF24, MYO15A, HSPA6, ACACA, PLEKHO2, SNAP47, C3AR1, SERPINB5, LRRC17, DSCAM, COPB1, POTEF, SMG6, LRRC66, TUBGCP3, NBEAL2, DPP6, MTCH2, HIP1R, OR4K17, GOLGA5, ACTG2, HDGFL2, ERV3-1, WASL, PRUNE2, POU6F1, SUSD6, SYNCRIP, TTLL4, SLC25A4, COL12A1, GASK1B, SAFB2, MUC6, PDP2, SESN1, TUBB1, SSPN, SPTAN1, ZNF546, BRPF3, SLC24A4, PABPC5, SNX27, RHBDF1, CPNE4, SIGLEC1, C9orf78, AQP10, UNC119B, ZNF135, LRRC4B, OR52E2, HINT2, PLK1, CTCFL, BFSP2, UPF2, BCL2L13, PPP2R2C, DUSP15, CDC20B, CENPH, FOXP3, LRFN5, ZNF750, STAU1, HERC2, SNRPN, DNHD1, ESPNL, ZNF777, CANT1, ATP10A, GRIK3, SHC4, TRMT1L, MAGED1, ARHGEF19, RBM26, ZFHX3, SLC7A2, MAP4, HLA-A, PLCB3, SLC12A7, ARMCX4, SANBR, PDP1, TMEM108, DNAH5, NLRC4, TNFRSF1A, DUSP5, LPGAT1, GPR21, OR51D1, ARHGEF40, ZSCAN5B, CNTNAP5, CLIP2, F2RL3, CRYBG3, NFE2L3, KRTAP4-9, C21orf58, USP36, ACOX2, ANKRD36, PURB, BORCS6, IGFN1, LIAS, TRIM47, OR5H1, UBE2O, CAPG, ADCY3, PDPR, CBLL2, PAPPA2, QKI, FER, DYNC1H1, PTK2, GCC2, GALNT17, AGPS, SLC22A9, SLC25A44, YLPM1, PRMT2IP, WNK3, NCKAP5L, CAMTA1, ADAM22, C5, DDR1, CGN, CEP89, IFT140, KCTD7, IL6ST, FGFR4, CRYM, ROM1, CLEC3A, PIK3CB, RICTOR, GRIA1, TTC6, FOXD2, ETFDH, IRGC, ZNF814, VPS13C, ALPK2, CMYA5, CAMSAP2, PPP1R13B, ARHGAP17, PPP1R12B, ACSM3, GOLGA6L4, MET, MSANTD1, MYH4, ZNF705A, GMNN, OTUD7A, DNAH14, FOXM1, CLEC18B, DENND4C, ANKRD36C, NACC1, DIPK2A, FRMD7, LHCGR, KLRG2, KCNV1, ATG2A, MBTPS1, DNAH7, JHY, SND1, COL4A4, HYAL4, NCOA1, FMNL1, MAP2K4, COL6A1, PREPL, SLC52A1, OR4K13, RP1, HNRNPUL1, KCTD21, TRIM16, MUC3A, PRORP, CTAGE4, FIZ1, PLXNA3, GPR78, PCMTD1, SC5D, CRY1, S1PR2, SMARCA4, TFDP2, MYRF, FAM120B, KDM5B, CASP1, FTCDNL1, METTL5, MARCHF5, PARPBP, ZBTB37, SMAD3, TM9SF4, BCL2L10, CFHR5, RPAP2, SDAD1, TUBB, FRY, FASTKD1, FAM161B, CPA1, CHCHD6, ASTN2, TROAP, ADAM12, SPATA31C2, SPG7, SNX14, IFT122, FBXO44, SUV39H1, DNAI7, LRCH4, ITPR3, AMZ2, FOXH1, AMER1, OTOG, ANKRD55, CCSER2, FAM20C, CNTN1, MAPK8, PCDHB7, PATZ1, ZNF503, TMPRSS15, FOXP1, FCRLB, PCCA, TTC4, ZC3H11A, CATSPER2, IMPACT, CCDC40, WBP1L, CAPN2, GCN1, FABP4, TMC1, TEX101, KHDRBS2, MMP20, ZMYND11, LRRC8E, SCN1A, NR2E1, PCDHB4, PRR23B, CACNA1G, FSTL4, SLC5A5, WDR81, ADAMTS16, POU3F2, DNAH11, CLPTM1L, CAPN5, DOT1L, PPARGC1A, MCM3AP, VASN, CNNM2, H2BC1, KRTAP24-1, ARHGAP21, HNMT, PCED1B, SDHA, ECHDC1, HECA, IMP4, ZNF224, OR2T4, ZNF8, OR1G1, ACAP1, VAV2, DLGAP4, OR4C15, SLC33A2, CHST2, FOXN3, RABGAP1L, VCP, DCAF15, ARMC1, ZBED4, TAF1L, ZNF34, SRRM2, TOGARAM1, PGAP2, DONSON, HSP90AB1, ZNF606, NETO1, MAP3K5, TRABD2A, PCID2, LYNX1, PDZRN4, GJA1, FLG2, EPB41L5, NTRK2, MCMDC2, OR8B3, PABPC1, MRTFB, ZBED2, ST6GALNAC4, CEACAM1, RSF1, SDS, RGPD3, FOXC1, PCED1A, CYP2F1, TMEM198, TRIO, PWP2, INSL5, EBLN2, RNF220, SLC22A13, SBSN, DMBX1, PLOD1, USP6

Column: 41467_2022_34523_MOESM4_ESM.xlsx-Shared_Targeted-Gene_refGene
Caption: suppressors to identify whether they were shared across primary and recurrent tumors (Supplementary Data **2**)  Dataset 2
Genes (36): SPSB3, NOTCH1, TP53, GATA3, CHD4, BRAF, MSH6, ABL1, SMAD4, RSF1, AKT1, RAD51C, ERBB3, BRCA2, PIK3CA, DDR2, SSBP1, NCOR1, NF1, EGFR, POLE, RBBP8, ATR, BRCA1, MLH1, MUS81, RAF1, MAPK3, EP300, PRKCI, MET, JAK1, KMT2C, ATM, MAP2K4, RAD50

Column: 41467_2022_34523_MOESM11_ESM.xlsx-Primaries_amp_genes_conf_90-8q24_21
Caption: by tumor type (Fig. 2c, d; Supplementary Figs. 4f, g and 5a–d; Supplementary Data **9**)  Dataset 9
Genes (23): TMEM65, POU5F1B, NTAQ1, GSDMC, NSMCE2, MTSS1, TATDN1, RNF139, KLHL38, ASAP1, ANXA13, FBXO32, SQLE, TRIB1, TYW2, WASHC5, CYRIB, LRATD2, FAM91A1, NDUFB9, MYC, FER1L6, ZNF572

Column: 41467_2022_34523_MOESM11_ESM.xlsx-Primaries_amp_genes_conf_90-1q21_2
Caption: by tumor type (Fig. 2c, d; Supplementary Figs. 4f, g and 5a–d; Supplementary Data **9**)  Dataset 9
Genes (9): NBPF15, PPIAL4F, GJA8, PPIAL4E, NBPF11, PPIAL4A, PPIAL4D, GPHRB, NBPF14

Column: 41467_2022_34523_MOESM11_ESM.xlsx-Primaries_amp_genes_conf_90-1q21_3
Caption: by tumor type (Fig. 2c, d; Supplementary Figs. 4f, g and 5a–d; Supplementary Data **9**)  Dataset 9
Genes (8): THEM4, THEM5, TCHH, S100A10, S100A11, TCHHL1, RORC, C2CD4D

Column: 41467_2022_34523_MOESM11_ESM.xlsx-Primaries_amp_genes_conf_90-1q42_3
Caption: by tumor type (Fig. 2c, d; Supplementary Figs. 4f, g and 5a–d; Supplementary Data **9**)  Dataset 9
Genes (37): LYST, B3GALNT2, GNPAT, TOMM20, ARV1, EDARADD, TBCE, RBM34, SPRTN, GGPS1, AGT, FAM89A, NID1, MAP10, TRIM67, TARBP1, NTPCR, ARID4B, COA6, DISC1, KCNK1, FSAF1, CAPN9, GPR137B, IRF2BP2, ERO1B, GNG4, PCNX2, SLC35F3, EXOC8, SIPA1L2, TTC13, C1orf198, TSNAX, EGLN1, PGBD5, COG2

Column: 41467_2022_34523_MOESM11_ESM.xlsx-Primaries_amp_genes_conf_90-7q21_2
Caption: by tumor type (Fig. 2c, d; Supplementary Figs. 4f, g and 5a–d; Supplementary Data **9**)  Dataset 9
Genes (11): MTERF1, RBM48, FAM133B, LRRD1, GATAD1, KRIT1, ANKIB1, AKAP9, CYP51A1, CDK6, PEX1

Column: 41467_2022_34523_MOESM11_ESM.xlsx-Primaries_amp_genes_conf_90-19q12
Caption: by tumor type (Fig. 2c, d; Supplementary Figs. 4f, g and 5a–d; Supplementary Data **9**)  Dataset 9
Genes (105): ZBTB32, SYNE4, UPK1A, TBCB, RHPN2, CEBPG, FXYD5, CLIP3, USF2, DMKN, GAPDHS, ZNF146, C19orf12, COX7A1, IGFLR1, GRAMD1A, FXYD3, ZNF792, CCNE1, PSENEN, ZFP82, FFAR1, GARRE1, ANKRD27, ZNF260, FFAR2, ATP4A, UQCRFS1, FAM187B, TSHZ3, WTIP, NUDT19, ZNF382, DPY19L3, KIRREL2, POLR2I, HAMP, SDHAF1, KRTDAP, ZNF30, ALKBH6, FXYD7, ZNF566, ZNF567, LRP3, CHST8, RBM42, SCN1B, SBSN, NPHS1, ZNF599, HCST, ZNF461, HAUS5, LIN37, GPATCH1, NFKBID, LSR, FFAR3, COX6B1, URI1, ZNF181, UBA2, APLP1, HPN, ZNF507, RGS9BP, SLC7A9, PLEKHF1, ZFP14, CAPNS1, ETV2, PRODH2, LSM14A, CEBPA, PDCD5, SLC7A10, CEP89, PROSER3, CD22, U2AF1L4, FAAP24, ZNF529, ZNF536, WDR62, MAG, THAP8, FXYD1, WDR88, LGI4, TYROBP, LRFN3, POP4, PEPD, ARHGAP33, PDCD2L, ZNF302, TMEM147, TDRD12, VSTM2B, KCTD15, GPI, SCGB2B2, ZNF565, HSPB6

Column: 41467_2022_34523_MOESM11_ESM.xlsx-Primaries_amp_genes_conf_90-8q23_1
Caption: by tumor type (Fig. 2c, d; Supplementary Figs. 4f, g and 5a–d; Supplementary Data **9**)  Dataset 9
Genes (97): NIPAL2, TNFRSF11B, SAMD12, MTDH, CPQ, TRHR, SNTB1, ATP6V1C1, VPS13B, RRM2B, FBXO43, UTP23, ZHX1, ZFPM2, YWHAZ, LRP12, NUDCD1, AZIN1, SYBU, EMC2, ENPP2, DCSTAMP, CTHRC1, UBR5, C8orf76, AARD, ZHX2, ENY2, SLC30A8, COL14A1, SLC25A32, TAF2, HAS2, PKHD1L1, ANGPT1, PTDSS1, ATAD2, GDF6, RIDA, RGS22, RAD21, TP53INP1, SNX31, BAALC, MATN2, NCALD, STK3, KCNS2, EIF3E, SDC2, POLR2K, CSMD3, COX6C, CCNE2, OSR2, MTBP, EBAG9, PABPC1, TBC1D31, DERL1, ERICH5, RNF19A, ZNF706, MTERF3, TSPYL5, RPL30, LAPTM4B, EIF3H, GRHL2, FZD6, NTAQ1, DSCC1, EXT1, UQCRB, KCNV1, MED30, SPAG1, ABRA, NDUFAF6, MAL2, DCAF13, CFAP418, RSPO2, DPYS, ANKRD46, MRPL13, OXR1, COLEC10, PLEKHF2, RIMS2, ODF1, TMEM74, POP1, KLF10, DEPTOR, SACK1A, TRPS1

Column: 41467_2022_34523_MOESM11_ESM.xlsx-Primaries_amp_genes_conf_90-5p13_2
Caption: by tumor type (Fig. 2c, d; Supplementary Figs. 4f, g and 5a–d; Supplementary Data **9**)  Dataset 9
Genes (6): AMACR, C1QTNF3, ADAMTS12, SLC45A2, RXFP3, RAI14

Column: 41467_2022_34523_MOESM11_ESM.xlsx-Primaries_amp_genes_conf_90-3p26_1
Caption: by tumor type (Fig. 2c, d; Supplementary Figs. 4f, g and 5a–d; Supplementary Data **9**)  Dataset 9
Genes (45): FANCD2, IRAK2, FANCD2OS, ARPC4, EMC3, CAMK1, JAGN1, PRRT3, VHL, OGG1, GRM7, ARPC4-TTLL3, SRGAP3, TRNT1, LMCD1, CAV3, LHFPL4, BRPF1, RPUSD3, ITPR1, IL17RE, SUMF1, LRRN1, MTMR14, SETD5, CNTN6, OXTR, SETMAR, CIDEC, BRK1, RAD18, THUMPD3, TTLL3, CNTN4, SSUH2, IL17RC, ARL8B, CPNE9, CRBN, BHLHE40, IL5RA, CRELD1, CHL1, EDEM1, TADA3

Column: 41467_2022_34523_MOESM11_ESM.xlsx-Primaries_amp_genes_conf_90-10q23_31; 41467_2022_34523_MOESM11_ESM.xlsx-Ovary_amp_genes_conf_90-10q23_31
Caption: by tumor type (Fig. 2c, d; Supplementary Figs. 4f, g and 5a–d; Supplementary Data **9**)  Dataset 9
Genes (6): RNLS, LIPF, PTEN, ATAD1, KLLN, LIPJ

Column: 41467_2022_34523_MOESM11_ESM.xlsx-Primaries_amp_genes_conf_90-6q23_2; 41467_2022_34523_MOESM11_ESM.xlsx-Recurrence_amp_genes_conf_90-6q23_2; 41467_2022_34523_MOESM11_ESM.xlsx-Breast_amp_genes_conf_90-6q23_2
Caption: by tumor type (Fig. 2c, d; Supplementary Figs. 4f, g and 5a–d; Supplementary Data **9**)  Dataset 9
Genes (12): HBS1L, ALDH8A1, TCF21, SGK1, SLC2A12, BCLAF1, MTFR2, TBPL1, PDE7B, AHI1, MYB, EYA4

Column: 41467_2022_34523_MOESM11_ESM.xlsx-Primaries_del_genes_conf_90-16p11_2
Caption: by tumor type (Fig. 2c, d; Supplementary Figs. 4f, g and 5a–d; Supplementary Data **9**)  Dataset 9
Genes (13): SHCBP1, TP53TG3C, VPS35, PHKB, HDIP1, GPT2, NETO2, DNAJA2, MYLK3, TP53TG3B, TP53TG3, ITFG1, ORC6

Column: 41467_2022_34523_MOESM11_ESM.xlsx-Primaries_del_genes_conf_90-19p13_3
Caption: by tumor type (Fig. 2c, d; Supplementary Figs. 4f, g and 5a–d; Supplementary Data **9**)  Dataset 9
Genes (31): NMRK2, MATK, MAP2K2, ZBTB7A, APBA3, DAPK3, TBXA2R, ANKRD24, EEF2, CACTIN, ZFR2, S1PR4, MFSD12, MRPL54, DOHH, PIAS4, RAX2, NFIC, NCLN, HMG20B, GIPC3, CELF5, TEKTIP1, SMIM24, TJP3, ATCAY, FZR1, PIP5K1C, SIRT6, CREB3L3, EBI3

Column: 41467_2022_34523_MOESM11_ESM.xlsx-Primaries_del_genes_conf_90-4p11; 41467_2022_34523_MOESM11_ESM.xlsx-Primaries_del_genes_conf_90-4q12; 41467_2022_34523_MOESM11_ESM.xlsx-Recurrence_del_genes_conf_90-4q12; 41467_2022_34523_MOESM11_ESM.xlsx-Ovary_del_genes_conf_90-4p11; 41467_2022_34523_MOESM11_ESM.xlsx-Ovary_del_genes_conf_90-4q12
Caption: by tumor type (Fig. 2c, d; Supplementary Figs. 4f, g and 5a–d; Supplementary Data **9**)  Dataset 9
Genes (32): COX7B2, GABRG1, FRYL, CWH43, GABRA2, SLC10A4, TXK, COMMD8, CHIC2, FIP1L1, LNX1, OCIAD1, NIPAL1, RASL11B, OCIAD2, CORIN, USP46, ZAR1, NFXL1, ATP10D, CNGA1, LRRC66, ERVMER34-1, TEC, SLAIN2, SGCB, SPATA18, GABRA4, DCUN1D4, GSX2, SCFD2, GABRB1

Column: 41467_2022_34523_MOESM11_ESM.xlsx-Primaries_del_genes_conf_90-9q34_3; 41467_2022_34523_MOESM11_ESM.xlsx-Ovary_del_genes_conf_90-9q34_3
Caption: by tumor type (Fig. 2c, d; Supplementary Figs. 4f, g and 5a–d; Supplementary Data **9**)  Dataset 9
Genes (36): UBAC1, LCN9, WDR5, KCNT1, TMEM250, OBP2A, MYMK, MRPS2, FCN2, CARD9, COL5A1, PAEP, NACC2, GPSM1, ENTR1, VAV2, RXRA, DNLZ, PPP1R26, DBH, BRD3OS, FCN1, CAMSAP1, QSOX2, OLFM1, GLT6D1, FAM163B, SARDH, PIERCE1, BRD3, ADAMTSL2, LCN1, SOHLH1, SLC2A6, LHX3, SNAPC4

Column: 41467_2022_34523_MOESM11_ESM.xlsx-Primaries_del_genes_conf_90-14q11_2
Caption: by tumor type (Fig. 2c, d; Supplementary Figs. 4f, g and 5a–d; Supplementary Data **9**)  Dataset 9
Genes (6): OR4Q3, OR11H2, OR4M1, OR11H12, POTEG, POTEM

Column: 41467_2022_34523_MOESM11_ESM.xlsx-Primaries_del_genes_conf_90-11q12_1
Caption: by tumor type (Fig. 2c, d; Supplementary Figs. 4f, g and 5a–d; Supplementary Data **9**)  Dataset 9
Genes (23): OR4A5, OR4A16, OR5D16, OR10AG1, OR5L2, OR4C15, OR4S2, OR4C46, OR4P4, OR4C11, OR5W2, OR4C6, OR5L1, OR5AS1, OR5F1, OR5D18, OR5D13, OR4C16, TRIM48, OR5D14, OR4A15, TRIM51, OR5I1

Column: 41467_2022_34523_MOESM11_ESM.xlsx-Primaries_del_genes_conf_90-19q13_43
Caption: by tumor type (Fig. 2c, d; Supplementary Figs. 4f, g and 5a–d; Supplementary Data **9**)  Dataset 9
Genes (7): DUXA, ZNF460, AURKC, USP29, ZNF805, ZNF264, ZIM3

Column: 41467_2022_34523_MOESM11_ESM.xlsx-Primaries_del_genes_conf_90-7p22_3
Caption: by tumor type (Fig. 2c, d; Supplementary Figs. 4f, g and 5a–d; Supplementary Data **9**)  Dataset 9
Genes (68): TTYH3, UNCX, LFNG, MAD1L1, RBAK, GPR146, ZDHHC4, AMZ1, ZNF853, TMEM184A, C1GALT1, SNX8, FAM20C, FSCN1, RSPH10B2, PMS2, ZNF12, CYP2W1, NUDT1, OCM, IQCE, DAGLB, COX19, ZFAND2A, MRM2, INTS1, GET4, PSMG3, KDELR2, MMD2, SDK1, AIMP2, CCZ1B, ADAP1, EIF2AK1, AP5Z1, CCZ1, FBXL18, INTS15, RSPH10B, GPER1, SUN1, TNRC18, PRKAR1B, GRID2IP, BRAT1, RADIL, USP42, DNAAF5, CARD11, MICALL2, RBAK-RBAKDN, MAFK, RNF216, PDGFA, ACTB, GNA12, ELFN1, COL28A1, CYTH3, PAPOLB, CHLSN, SLC29A4, EIF3B, CHST12, RAC1, FOXK1, WIPI2

Column: 41467_2022_34523_MOESM11_ESM.xlsx-Primaries_del_genes_conf_90-22q13_33; 41467_2022_34523_MOESM11_ESM.xlsx-Ovary_del_genes_conf_90-22q13_33
Caption: by tumor type (Fig. 2c, d; Supplementary Figs. 4f, g and 5a–d; Supplementary Data **9**)  Dataset 9
Genes (72): MAPK8IP2, ALG12, MIOX, TRABD, MOV10L1, RABL2B, PLXNB2, HDAC10, PRR5, DENND6B, TSPO, ARHGAP8, CPT1B, FBLN1, CHKB, PRR5-ARHGAP8, MAPK11, PNPLA3, WNT7B, PARVB, IL17REL, PKDREJ, PHF21B, TYMP, MAPK12, CIMAP1B, ARSA, PANX2, SIRAL2, CRELD2, SYCE3, ADM2, TRMU, CERK, SCUBE1, ACR, TAFA5, ATXN10, SAMM50, RIBC2, GTSE1, MLC1, TBC1D22A, TTLL12, SMC1B, EFCAB6, NUP50, LMF2, ZBED4, PIM3, RTL6, PARVG, PNPLA5, PPARA, CDPF1, SELENOO, MPPED1, SULT4A1, TUBGCP6, BRD1, PPP6R2, GRAMD4, TTC38, UPK3A, SBF1, KIAA0930, KLHDC7B, SHISAL1, SHANK3, NCAPH2, SCO2, CELSR1

Column: 41467_2022_34523_MOESM11_ESM.xlsx-Primaries_del_genes_conf_90-11p15_4
Caption: by tumor type (Fig. 2c, d; Supplementary Figs. 4f, g and 5a–d; Supplementary Data **9**)  Dataset 9
Genes (64): OR56A1, UBQLN3, OR52E8, OR51G2, OR52N1, OR52H1, OR56B1, OR52N2, CAVIN3, TRIM6-TRIM34, HBB, OR51A7, OR56A3, OR51S1, OR56B4, OR52L1, OR56A4, UBQLNL, HBE1, OR52E4, OR52D1, OR51A4, OR52E6, HPX, CNGA4, OR51F2, OR51M1, OR51L1, C11orf42, TRIM5, TRIM34, OR52B2, CCKBR, OR52N4, OR52J3, OR51Q1, OR51I2, OR51V1, FHIP1B, OR52N5, OR52A1, OR51T1, OR51G1, OR52E2, APBB1, HBG1, TRIM6, OR51A2, OR51B4, OR51B5, SMPD1, OR52R1, OR51B6, HBG2, OR51F1, MMP26, TRIM22, OR52A5, OR52W1, OR51B2, OR51I1, OR56A5, OR52B6, HBD

Column: 41467_2022_34523_MOESM11_ESM.xlsx-Primaries_del_genes_conf_90-6q27
Caption: by tumor type (Fig. 2c, d; Supplementary Figs. 4f, g and 5a–d; Supplementary Data **9**)  Dataset 9
Genes (152): SLC22A2, PACRG, TFB1M, SUMO4, FBXO5, MAP3K5, DYNLT2, IYD, SF3B5, PCMT1, PPIL4, SYTL3, PHF10, UTRN, ARID1B, PRR18, ZC2HC1B, UNC93A, ACAT2, TBXT, GINM1, PRKN, C6orf120, ADAT2, OLIG3, ZC3H12D, PPP1R14C, WTAP, PNLDC1, GRM1, AFDN, RAET1G, RNASET2, FNDC1, AIG1, TIAM2, C6orf118, ZDHHC14, TCP1, ULBP1, SYNE1, SFT2D1, SLC35D3, PDCD2, EPM2A, SCAF8, VIP, PEX3, MPC1, UST, GPR31, CCDC28A, PLEKHG1, CITED2, PERP, CCDC170, AGPAT4, KIF25, HECA, RPS6KA2, WDR27, MRPL18, FAM120B, EZR, THBS2, RSPH3, MAP7, MAP3K4, TAB2, MTFR2, FBXO30, VTA1, LATS1, SAMD5, BCLAF1, MAS1, ARFGEF3, ECT2L, PLG, PHACTR2, GTF2H5, STX11, TBP, NUP43, SERAC1, RGS17, SOD2, NMBR, IPCEF1, TTLL2, REPS1, IL22RA2, IFNGR1, PBOV1, PDE7B, ERMARD, IGF2R, SHPRH, HIVEP2, RAB32, ESR1, RAET1L, CNKSR3, RAET1E, ABRACL, AKAP12, LTV1, CLDN20, PSMB1, SNX9, FUCA2, QKI, ULBP3, LRP11, PLAGL1, SASH1, STXBP5, CEP43, ADGB, DCPH1, OPRM1, RMND1, SLC22A3, SMOC2, DACT2, ZBTB2, ULBP2, NHSL1, TXLNB, AHI1, FRMD1, MTRF1L, HEBP2, LPA, TAGAP, TULP4, TMEM242, MYCT1, PDE10A, ADGRG6, TMEM181, CCR6, SYNJ2, NOX3, SLC22A1, PEX7, TNFAIP3, IL20RA, DLL1, DYNLT1, MTHFD1L, KATNA1

Column: 41467_2022_34523_MOESM11_ESM.xlsx-Primaries_del_genes_conf_90-19q13_2
Caption: by tumor type (Fig. 2c, d; Supplementary Figs. 4f, g and 5a–d; Supplementary Data **9**)  Dataset 9
Genes (8): PSG11, PSG4, PSG7, PSG2, PSG6, PSG9, PSG5, PSG1

Column: 41467_2022_34523_MOESM11_ESM.xlsx-Primaries_del_genes_conf_90-1p36_13
Caption: by tumor type (Fig. 2c, d; Supplementary Figs. 4f, g and 5a–d; Supplementary Data **9**)  Dataset 9
Genes (238): LYPLA2, KHDRBS1, KDM1A, TRNAU1AP, ALDH4A1, SRSF10, NR0B2, LUZP1, SDC3, MICOS10, WNT4, HCRTR1, BSDC1, RSRP1, HDAC1, TMEM39B, GPN2, GJB5, NCMAP, PPP1R8, C1QB, CNR2, OPRD1, PAFAH2, AK2, PADI4, USP48, PLA2G2F, WDTC1, VWA5B1, TXLNA, HMGN2, ELOA, YARS1, STMN1, ZNF436, EPB41, CRYBG2, GJB4, ZCCHC17, SLC66A1, AKR7A2, ZNF683, TAF12, KPNA6, FGR, LCK, CSMD2, GRHL3, CELA3A, RCC2, C1QA, SMPDL3B, SNRNP40, TMCO4, RNF19B, DCDC2B, TMEM222, SMIM12, CD164L2, GMEB1, TENT5B, MATN1, ZNF593, PHC2, FAM110D, LAPTM5, NBPF3, PAQR7, CATSPER4, CROCC, CDA, KDF1, PIGV, SYF2, AUNIP, MARCKSL1, TMEM234, UBR4, ZBTB8B, GALE, ARHGEF10L, FAM43B, MUL1, SH2D5, TSLIG1, SH3BGRL3, PUM1, RUNX3, NBL1, TRIM62, DLGAP3, HTR6, HMGB4, UBXN11, SELENON, WASF2, EMC1, CD52, STX12, STPG1, CAMK2N1, SRSF4, SPOCD1, PADI3, RBBP4, CNKSR1, TMEM200B, MAP3K6, ALPL, ZBTB8A, DDOST, EYA3, RHCE, MICOS10-NBL1, ECE1, TCEA3, MECR, PEF1, TAS1R2, ACTL8, CDC42, TRIM63, TMEM54, TMEM50A, HMGCL, PAX7, SFN, E2F2, RAB42, HPCA, EIF4G3, IFI6, HNRNPR, ZSCAN20, CEP85, MTFR1L, PLA2G2A, HSPG2, THEMIS2, EXTL1, EPHA8, HTR1D, NBPF1, NUDC, FNDC5, KLHDC7A, PNRC2, EPHB2, S100PBP, FUCA1, RPL11, YTHDF2, CLIC4, TSSK3, NKAIN1, LIN28A, IFNLR1, SRRM1, ASAP3, PINK1, LDLRAP1, SERINC2, FCN3, LDLRAD2, NIPAL3, FAM167B, GPATCH3, MFAP2, MRTO4, RHD, AKR7A3, TINAGL1, PDIK1L, EIF3I, C1orf94, ATP13A2, ZBTB40, PADI2, GPR3, RPS6KA1, AHDC1, CCDC28B, CAPZB, RNF186, SESN2, SLC9A1, UBXN10, COL16A1, MAN1C1, KIF17, PADI1, PLA2G2E, MED18, PITHD1, AKR7L, PHACTR4, ID3, IFFO2, RPA2, RAP1GAP, XKR8, PLA2G2C, PTPRU, GJA4, DHDDS, CELA3B, NHSL3, ATP5IF1, GJB3, ZDHHC18, HP1BP3, MYOM3, PTP4A2, IL22RA1, PTAFR, NECAP2, ADGRB2, ZNF362, SYTL1, ARID1A, MACO1, C1QC, IGSF21, RCAN3, FAM76A, DNAJC8, PADI6, SLC30A2, TRNP1, RCC1, OTUD3, FABP3, SDHB, PLA2G2D, SYNC, PLA2G5, IQCC

Column: 41467_2022_34523_MOESM11_ESM.xlsx-Primaries_del_genes_conf_90-10q26_3; 41467_2022_34523_MOESM11_ESM.xlsx-Breast_del_genes_conf_90-10q26_3
Caption: by tumor type (Fig. 2c, d; Supplementary Figs. 4f, g and 5a–d; Supplementary Data **9**)  Dataset 9
Genes (21): FRG2B, MTG1, ADGRA1, CALY, TUBGCP2, DUX4, KNDC1, SYCE1, INPP5A, ADAM8, VENTX, CYP2E1, SPRN, UTF1, PAOX, ZNF511, CFAP46, FUOM, NKX6-2, ECHS1, PRAP1
